Source: Rummagene, which extracts columns of genes from supplementary tables. Genes are given as human symbols even where the study used another organism, and not in the table's order.

Genes (5): GAP43, IL4, BDNF, HPRT1, IGF1
Column: 12868_2016_Article_331.nxml--Gene
Caption: 4 (IL-4), Transforming growth factor-beta 3 (TGFβ3), Brain derived neurotrophic factor (BDNF), Insulin-like growth factor-**1**  Real-time PCR primersTNFαINFϒIL4TGFβ3BDNFIGF1GAP43β-ACTINHPRT

Paper: PMC5217189
